Paper: PMC7100142
Source: Rummagene, which extracts columns of genes from supplementary tables. Genes are given as human symbols even where the study used another organism, and not in the table's order.

Column: br-12-05-0233.nxml--Gene
Caption: were acquired from T4 Oligo. The sequences of the primers used are presented in **Table III**  Primer sequences used to analyze the expression of the genes encoding transcription factors, cytokines and immunomodulatory moleculesGATA3RORγtIL10IL17AIFN-γTGF-β1GAPDHFoxp3IL-4IL-12p40PD-L1ICOS-L
Genes (7): IL4 IL10 GATA3 ICOSLG GAPDH IL17A CD274
